Paper: PMC11616159 (part 1 of 8)
Source: Rummagene, which extracts columns of genes from supplementary tables. Genes are given as human symbols even where the study used another organism, and not in the table's order.

Column: 13073_2024_1392_MOESM1_ESM.xlsx-Table_S1-Unnamed_2
Genes (1371): AARS1, AARS2, ABAT, ABCA1, ABCD1, ABCD4, ABHD5, ACAD9, ACADM, ACADS, ACADVL, ACAT1, ACBD5, ACER3, ACO2, ACOX1, ACP5, ACSF3, ACTA1, ACTA2, ACTB, ACTG1, ACY1, ADAR, ADCY5, ADD3, ADGRB2, ADGRG1, ADK, ADNP, ADSL, ADSS1, AFG2A, AFG3L2, AGA, AGAP1, AGK, AGL, AGRN, AHCY, AHDC1, AHI1, AIFM1, AIMP1, AIMP2, AKT3, ALDH18A1, ALDH3A2, ALDH5A1, ALDH6A1, ALDH7A1, ALDOA, ALG1, ALG12, ALG13, ALG14, ALG2, ALG3, ALG6, ALG9, ALS2, AMACR, AMER1, AMPD1, AMPD2, AMT, ANG, ANK3, ANKRD11, ANO3, ANO5, ANXA11, AP1S2, AP2M1, AP3B2, AP4B1, AP4E1, AP4M1, AP4S1, AP5Z1, APC2, APOA1, APP, APTX, ARCN1, ARFGEF2, ARG1, ARHGAP31, ARHGEF10, ARHGEF15, ARHGEF9, ARID1A, ARID1B, ARL6IP1, ARNT2, ARSA, ARSI, ARX, ASAH1, ASL, ASNS, ASPA, ASPM, ASS1, ASXL1, ASXL2, ATAD1, ATL1, ATL3, ATM, ATP13A2, ATP1A1, ATP1A2, ATP1A3, ATP2A1, ATP2B4, ATP5F1A, ATP5F1D, ATP5F1E, ATP6AP2, ATP6V0A2, ATP6V1A, ATP7A, ATP7B, ATP8A2, ATPAF2, ATRN, ATRX, AUH, AUTS2, B3GALNT2, B4GALNT1, B4GAT1, BAG3, BCAP31, BCAT2, BCKDHA, BCKDHB, BCL11B, BCS1L, BICD2, BIN1, BMP4, BOLA3, BPTF, BRAF, BRAT1, BRD4, BRWD3, BSCL2, BTD, C1QBP, C2CD3, CACNA1A, CACNA1B, CACNA1E, CACNA1G, CACNA1H, CACNA1S, CACNA2D2, CAD, CAMK2B, CAMTA1, CAPN1, CAPN3, CARS2, CASK, CASQ1, CAV3, CBL, CBS, CC2D2A, CCDC78, CCDC88A, CCDC88C, CCER2, CCM2, CCND2, CCT5, CDC42, CDK13, CDK5, CDKL5, CDON, CEP290, CERS1, CFL2, CHAT, CHCHD10, CHCHD2, CHD2, CHD7, CHD8, CHKB, CHMP1A, CHMP2B, CHRNA1, CHRNA2, CHRNA4, CHRNB1, CHRNB2, CHRND, CHRNE, CIT, CIZ1, CLCN1, CLCN2, CLCN4, CLCN6, CLCN7, CLN3, CLN5, CLN6, CLN8, CLP1, CLPP, CLTC, CNNM2, CNOT1, CNOT3, CNTN1, CNTN2, CNTNAP1, CNTNAP2, COA7, COA8, COASY, COG5, COG7, COL12A1, COL13A1, COL18A1, COL3A1, COL4A1, COL4A2, COL6A1, COL6A2, COL6A3, COLGALT1, COLQ, COQ2, COQ4, COQ6, COQ7, COQ8A, COQ9, COX10, COX14, COX15, COX20, COX6A1, COX6B1, COX7B, COX8A, COXFA4, CP, CPLANE1, CPLX1, CPS1, CPT1A, CPT1C, CPT2, CRADD, CRAT, CREBBP, CRIPT, CRLF1, CRPPA, CRYAB, CSF1R, CSPP1, CST3, CSTB, CTBP1, CTC1, CTDP1, CTNNB1, CTNS, CTSA, CTSD, CUL3, CUL4B, CYB5R3, CYFIP2, CYP27A1, CYP2U1, CYP7B1, D2HGDH, DAG1, DARS1, DARS2, DBH, DBT, DCAF17, DCHS1, DCTN1, DCX, DDC, DDHD1, DDHD2, DDOST, DDX3X, DEAF1, DEGS1, DENND5A, DEPDC5, DES, DGKZ, DGUOK, DHCR24, DHCR7, DHDDS, DHFR, DHTKD1, DHX37, DIAPH1, DISP1, DLAT, DLD, DLL1, DLL4, DMD, DMXL2, DNA2, DNAJB2, DNAJB6, DNAJC12, DNAJC5, DNAJC6, DNM1, DNM1L, DNM2, DNMT1, DNMT3A, DOCK6, DOCK7, DOK7, DOLK, DONSON, DPAGT1, DPF2, DPM1, DPM2, DPM3, DPYS, DRD2, DRP2, DST, DSTYK, DYNC1H1, DYRK1A, DYSF, EARS2, ECHS1, EDNRB, EEF1A2, EEF2, EFTUD2, EGR2, EHMT1, EIF2AK1, EIF2AK2, EIF2B1, EIF2B2, EIF2B3, EIF2B4, EIF2B5, ELOVL1, ELOVL4, ELOVL5, ELP1, EMC1, EMD, EML1, ENO3, ENTPD1, EOGT, EP300, EPG5, EPHA4, EPM2A, EPRS1, ERBB4, ERCC1, ERCC2, ERCC3, ERCC6, ERCC8, ERLIN1, ERLIN2, ERMARD, ETFA, ETFB, ETFDH, ETHE1, EXOSC2, EXOSC3, EXOSC8, EXOSC9, EZH2, FA2H, FAR1, FARS2, FARSB, FASN, FASTKD2, FAT2, FAT4, FBLN5, FBXL4, FBXO11, FBXO38, FBXO7, FCSK, FDX2, FGD1, FGD4, FGF12, FGF14, FGFR1, FGFRL1, FH, FHL1, FIG4, FKBP14, FKRP, FKTN, FLAD1, FLNA, FLNC, FLVCR2, FOLR1, FOXA2, FOXC1, FOXG1, FOXH1, FOXP1, FOXRED1, FRRS1L, FTL, FUCA1, FUS, GAA, GABBR2, GABRA1, GABRA2, GABRB1, GABRB2, GABRB3, GABRD, GABRG2, GAD1, GALC, GALT, GAMT, GAN, GARS1, GAS1, GATAD2B, GATM, GBA1, GBA2, GBE1, GCDH, GCH1, GDAP1, GFAP, GFER, GFM1, GFM2, GFPT1, GJA1, GJB1, GJC2, GLA, GLB1, GLDC, GLI2, GLRA1, GLRB, GLRX5, GLUL, GLYCTK, GM2A, GMNN, GMPPB, GNAL, GNAO1, GNAS, GNB1, GNB4, GNE, GNS, GOSR2, GOT2, GPAA1, GPC3, GPHN, GPR88, GPSM2, GRIA3, GRID2, GRIN1, GRIN2A, GRIN2B, GRIN2D, GRM1, GRM7, GRN, GSN, GTF2H5, GTPBP2, GTPBP3, GUCY1A1, GUF1, GYG1, GYS1, HACD1, HACE1, HADH, HADHA, HADHB, HARS1, HCN1, HDAC8, HEPACAM, HERC1, HESX1, HEXA, HEXB, HGSNAT, HIBCH, HIKESHI, HINT1, HIVEP2, HK1, HLCS, HMBS, HMGCL, HNRNPA2B1, HNRNPDL, HNRNPK, HNRNPU, HPCA, HPRT1, HRAS, HSD17B10, HSD17B4, HSPB1, HSPB3, HSPB8, HSPD1, HTRA1, HUWE1, HYCC1, IARS1, IARS2, IBA57, IDH2, IDH3A, IDS, IDUA, IER3IP1, IFIH1, IGF1R, IGHMBP2, IL1RAPL1, INF2, INPP5E, IQSEC2, IREB2, ISCA1, ISCA2, ISCU, ITGA7, ITM2B, ITPA, ITPR1, IVD, JAM3, JMJD1C, KANK1, KANSL1, KARS1, KAT6A, KAT6B, KATNB1, KATNIP, KBTBD13, KCNA1, KCNA2, KCNB1, KCNC1, KCNC3, KCND2, KCNH1, KCNH2, KCNH5, KCNJ10, KCNJ2, KCNJ6, KCNK18, KCNK4, KCNMA1, KCNQ2, KCNQ3, KCNQ5, KCNT1, KCTD17, KCTD7, KDM1A, KDM5C, KDM6A, KIAA0586, KIAA0753, KIDINS220, KIF11, KIF1A, KIF1C, KIF2A, KIF5A, KIF7, KIFBP, KLC2, KLHL40, KLHL41, KLHL7, KLHL9, KMT2A, KMT2B, KMT2C, KMT2D, KMT2E, KPNA7, KRAS, KRIT1, L1CAM, L2HGDH, LAGE3, LAMA1, LAMA2, LAMB1, LAMB2, LAMC3, LAMP2, LARGE1, LARS2, LAS1L, LDB3, LDHA, LETM1, LGI1, LIAS, LIMS2, LIPT1, LIPT2, LITAF, LMBRD1, LMNA, LMNB2, LMOD3, LONP1, LPIN1, LRP2, LRP4, LRPPRC, LRRK2, LRSAM1, LYRM7, LZTR1, MACF1, MAG, MAGEL2, MAN1B1, MAN2B1, MANBA, MAOA, MAP2K1, MAP2K2, MAP3K20, MAPT, MARS1, MARS2, MAST1, MAT1A, MATR3, MBD5, MCCC1, MCCC2, MCEE, MCM3AP, MCOLN1, MDH2, MECP2, MECR, MED12, MED13L, MED17, MED20, MED25, MEF2C, MEGF10, MFN2, MFSD2A, MFSD8, MGME1, MGP, MICAL1, MICU1, MID1, MKS1, MLC1, MLYCD, MMAA, MMAB, MMACHC, MMADHC, MME, MMUT, MOCS1, MOCS2, MOCS3, MOGS, MORC2, MPC1, MPLKIP, MPV17, MPZ, MRE11, MRPL12, MRPL44, MRPS16, MRPS22, MRPS34, MSTO1, MTFMT, MTHFR, MTHFS, MTM1, MTMR14, MTMR2, MTO1, MTOR, MTPAP, MTR, MTRFR, MTRR, MTTP, MUSK, MYH2, MYH3, MYH7, MYL2, MYO18B, MYOT, MYPN, NAA10, NAA15, NAA35, NACC1, NADK2, NAGA, NAGLU, NAGS, NALCN, NARS2, NAXD, NAXE, NBAS, NDE1, NDRG1, NDUFA1, NDUFA10, NDUFA11, NDUFA12, NDUFA13, NDUFA2, NDUFA6, NDUFA9, NDUFAF1, NDUFAF2, NDUFAF3, NDUFAF4, NDUFAF5, NDUFAF6, NDUFB10, NDUFB11, NDUFB3, NDUFB8, NDUFB9, NDUFS1, NDUFS2, NDUFS3, NDUFS4, NDUFS6, NDUFS7, NDUFS8, NDUFV1, NDUFV2, NEB, NECAP1, NEDD4L, NEFH, NEFL, NEK1, NEXMIF, NF1, NFE2L2, NFIA, NFIX, NFU1, NGF, NGLY1, NHLRC1, NHS, NIPA1, NIPBL, NKX2-1, NKX6-2, NODAL, NONO, NOTCH1, NOTCH3, NPC1, NPC2, NPHP1, NPRL3, NR2F1, NRAS, NRXN1, NSD1, NSD2, NSUN2, NSUN3, NT5C2, NTRK1, NTRK2, NUBPL, NUP62, NUS1, OAT, OCLN, OCRL, OPA1, OPA3, OPHN1, OPTN, ORAI1, OSGEP, OTC, OTX2, PACS1, PACS2, PAFAH1B1, PAH, PAK3, PALM, PANK2, PARK7, PARS2, PAX1, PAX6, PC, PCBD1, PCCA, PCCB, PCDH12, PCDH19, PCGF2, PCLO, PDCD10, PDE10A, PDE2A, PDE8B, PDGFRB, PDHA1, PDHB, PDHX, PDK3, PDP1, PDSS1, PDSS2, PDYN, PET100, PEX1, PEX10, PEX11B, PEX12, PEX13, PEX14, PEX16, PEX19, PEX2, PEX26, PEX3, PEX5, PEX6, PEX7, PFKM, PFN1, PGAM2, PGAP1, PGAP3, PGK1, PGM1, PHF21A, PHF6, PHGDH, PHIP, PHKA1, PHKB, PHYH, PIGA, PIGB, PIGG, PIGL, PIGM, PIGN, PIGO, PIGP, PIGQ, PIGT, PIGU, PIGV, PIGW, PIK3AP1, PIK3C2A, PIK3R2, PINK1, PLA2G6, PLAA, PLCB1, PLD3, PLEC, PLEKHG2, PLEKHG5, PLP1, PLPBP, PLXNA2, PMM2, PMP2, PMP22, PNKD, PNKP, PNP, PNPLA2, PNPLA6, PNPLA8, PNPO, PNPT1, PODXL, POGLUT1, POLG, POLG2, POLR1A, POLR1C, POLR3A, POLR3B, POMGNT1, POMGNT2, POMK, POMT1, POMT2, PPM1D, PPP1CB, PPP1R12A, PPP1R15B, PPP2CA, PPP2R1A, PPP2R5D, PPP3CA, PPT1, PQBP1, PRDM12, PRDM8, PREPL, PRF1, PRICKLE1, PRICKLE2, PRIMA1, PRKDC, PRKN, PRKRA, PRNP, PRODH, PROP1, PRPS1, PRRT2, PRUNE1, PRX, PSAP, PSAT1, PSEN1, PSEN2, PSPH, PTCH1, PTEN, PTPN11, PTPN23, PTS, PURA, PUS1, PUS3, PYCR2, PYGM, PYROXD1, QARS1, QDPR, QRSL1, RAB11A, RAB11B, RAB18, RAB39B, RAB3GAP1, RAB3GAP2, RAB7A, RAD21, RAF1, RAI1, RALA, RANBP2, RAPSN, RARS1, RARS2, RBCK1, RBFOX1, RBFOX3, RBM10, RBPJ, REEP1, REEP2, RELN, REPS1, RERE, RETREG1, RFT1, RHOBTB2, RIN2, RIT1, RMND1, RNASEH1, RNASEH2A, RNASEH2B, RNASEH2C, RNASET2, RNF13, RNF213, ROGDI, RORB, RPGRIP1L, RPIA, RPS6KA3, RPS6KC1, RRM2B, RTN2, RTTN, RUSC2, RXYLT1, RYR1, SACS, SAMD9L, SAMHD1, SATB2, SBF1, SBF2, SCARB2, SCN10A, SCN11A, SCN1A, SCN1B, SCN2A, SCN3A, SCN4A, SCN5A, SCN8A, SCN9A, SCO1, SCO2, SCP2, SDHA, SDHAF1, SDHB, SDHD, SELENON, SEPSECS, SERAC1, SERPINI1, SETBP1, SETD5, SETX, SGCA, SGCB, SGCD, SGCE, SGCG, SGPL1, SGSH, SH3TC2, SHH, SHOC2, SHPK, SIGMAR1, SIK1, SIL1, SIN3A, SIX3, SLC12A2, SLC12A5, SLC12A6, SLC13A3, SLC13A5, SLC16A1, SLC16A2, SLC17A5, SLC18A2, SLC18A3, SLC19A3, SLC1A2, SLC1A3, SLC1A4, SLC22A5, SLC25A1, SLC25A12, SLC25A15, SLC25A19, SLC25A20, SLC25A21, SLC25A22, SLC25A3, SLC25A32, SLC25A4, SLC25A42, SLC25A46, SLC2A1, SLC30A10, SLC33A1, SLC35A2, SLC39A14, SLC39A8, SLC46A1, SLC52A1, SLC52A2, SLC52A3, SLC5A7, SLC6A1, SLC6A19, SLC6A3, SLC6A5, SLC6A8, SLC6A9, SLC9A1, SLC9A6, SMARCA2, SMARCA4, SMARCB1, SMARCE1, SMC1A, SMC3, SMCHD1, SMN1, SMN2, SMPX, SNAP25, SNAP29, SNCA, SNIP1, SNRPB, SNX14, SNX27, SOD1, SON, SORL1, SOS1, SOS2, SOX10, SOX11, SOX2, SOX3, SPART, SPAST, SPEG, SPG11, SPG21, SPG7, SPR, SPTAN1, SPTBN2, SPTLC1, SPTLC2, SQSTM1, SRD5A3, SSR4, ST3GAL3, ST3GAL5, STAC3, STAG1, STAG2, STAMBP, STAT1, STAT2, STIL, STIM1, STN1, STRADA, STUB1, STX11, STX1B, STXBP1, STXBP2, SUCLA2, SUCLG1, SUMF1, SUN1, SUN2, SUOX, SURF1, SYN1, SYNE1, SYNE2, SYNGAP1, SYNJ1, SYT2, SZT2, TACO1, TAF1, TAF2, TAFAZZIN, TANGO2, TARDBP, TARS2, TAX1BP3, TBC1D20, TBC1D24, TBCD, TBCE, TBCK, TBK1, TBL1XR1, TBX1, TCAP, TCF20, TCF4, TCTN2, TECPR2, TELO2, TFG, TGIF1, TGM6, TH, THAP1, TIA1, TIMM50, TIMMDC1, TK2, TM4SF20, TMEM106B, TMEM126B, TMEM165, TMEM216, TMEM230, TMEM240, TMEM43, TMEM67, TMEM70, TMTC3, TNNT1, TNNT3, TNPO3, TOE1, TOP3A, TOR1A, TOR1AIP1, TP53RK, TPI1, TPK1, TPM2, TPM3, TPP1, TRAPPC11, TRAPPC9, TREM2, TREX1, TRIM2, TRIM32, TRIM8, TRMT10A, TRMT5, TRPC3, TRPV4, TRRAP, TSC1, TSC2, TSEN2, TSEN34, TSEN54, TSFM, TTBK2, TTC19, TTN, TTPA, TTR, TUBA1A, TUBA8, TUBB2A, TUBB2B, TUBB3, TUBB4A, TUBG1, TUBGCP6, TUFM, TWNK, TXN2, TYMP, UBA1, UBA5, UBE2A, UBE3A, UBE3B, UBQLN2, UCHL1, UFM1, UNC13D, UNC80, UPB1, USP7, USP8, USP9X, VAC14, VAMP1, VAPB, VARS2, VCP, VLDLR, VMA21, VPS11, VPS13A, VPS13B, VPS13C, VPS13D, VPS33A, VPS35, VPS37A, VRK1, WARS2, WASHC5, WDR45, WDR62, WDR73, WNK1, WWOX, XPR1, YARS1, YARS2, YME1L1, YWHAE, YWHAG, ZBTB18, ZBTB20, ZC4H2, ZDHHC9, ZEB2, ZFR, ZFYVE26, ZFYVE27, ZIC1, ZIC2, ZIC4, ZMIZ1, ZMYND11, ZNF335, ZSWIM6

Column: 13073_2024_1392_MOESM1_ESM.xlsx-Table_S1-Unnamed_3
Genes (1368): AARS1, AARS2, ABAT, ABCA1, ABCD1, ABCD4, ABHD5, ACAD9, ACADM, ACADS, ACADVL, ACAT1, ACBD5, ACER3, ACO2, ACOX1, ACP5, ACSF3, ACTA1, ACTA2, ACTB, ACTG1, ACY1, ADAR, ADCY5, ADD3, ADGRB2, ADGRG1, ADK, ADNP, ADSL, ADSS1, AFG2A, AFG3L2, AGA, AGAP1, AGK, AGL, AGRN, AHCY, AHDC1, AHI1, AIFM1, AIMP1, AIMP2, AKT3, ALDH18A1, ALDH3A2, ALDH5A1, ALDH6A1, ALDH7A1, ALDOA, ALG1, ALG12, ALG13, ALG14, ALG2, ALG3, ALG6, ALG9, ALS2, AMACR, AMER1, AMPD1, AMPD2, AMT, ANG, ANK3, ANKRD11, ANO3, ANO5, ANXA11, AP1S2, AP2M1, AP3B2, AP4B1, AP4E1, AP4M1, AP4S1, AP5Z1, APC2, APOA1, APP, APTX, ARCN1, ARFGEF2, ARG1, ARHGAP31, ARHGEF10, ARHGEF15, ARHGEF9, ARID1A, ARID1B, ARL6IP1, ARNT2, ARSA, ARSI, ARX, ASAH1, ASL, ASNS, ASPA, ASPM, ASS1, ASXL1, ASXL2, ATAD1, ATL1, ATL3, ATM, ATP13A2, ATP1A1, ATP1A2, ATP1A3, ATP2A1, ATP2B4, ATP5F1A, ATP5F1D, ATP5F1E, ATP6AP2, ATP6V0A2, ATP6V1A, ATP7A, ATP7B, ATP8A2, ATPAF2, ATRN, ATRX, AUH, AUTS2, B3GALNT2, B4GALNT1, B4GAT1, BAG3, BCAP31, BCAT2, BCKDHA, BCKDHB, BCL11B, BCS1L, BICD2, BIN1, BMP4, BOLA3, BPTF, BRAF, BRAT1, BRD4, BRWD3, BSCL2, BTD, C12orf57, C19orf12, C1QBP, C2CD3, C9orf72, CACNA1A, CACNA1B, CACNA1E, CACNA1G, CACNA1H, CACNA1S, CACNA2D2, CAD, CAMK2B, CAMTA1, CAPN1, CAPN3, CARS2, CASK, CASQ1, CAV3, CBL, CBS, CC2D2A, CCDC78, CCDC88A, CCDC88C, CCER2, CCM2, CCND2, CCT5, CDC42, CDK13, CDK5, CDKL5, CDON, CEP290, CERS1, CFL2, CHAT, CHCHD10, CHCHD2, CHD2, CHD7, CHD8, CHKB, CHMP1A, CHMP2B, CHRNA1, CHRNA2, CHRNA4, CHRNB1, CHRNB2, CHRND, CHRNE, CIT, CIZ1, CLCN1, CLCN2, CLCN4, CLCN6, CLCN7, CLN3, CLN5, CLN6, CLN8, CLP1, CLPP, CLTC, CNNM2, CNOT1, CNOT3, CNTN1, CNTN2, CNTNAP1, CNTNAP2, COA7, COA8, COASY, COG5, COG7, COL12A1, COL13A1, COL18A1, COL3A1, COL4A1, COL4A2, COL6A1, COL6A2, COL6A3, COLGALT1, COLQ, COQ2, COQ4, COQ6, COQ7, COQ8A, COQ9, COX10, COX14, COX15, COX20, COX6A1, COX6B1, COX7B, COX8A, COXFA4, CP, CPLANE1, CPLX1, CPS1, CPT1A, CPT1C, CPT2, CRADD, CRAT, CREBBP, CRIPT, CRLF1, CRPPA, CRYAB, CSF1R, CSPP1, CST3, CSTB, CTBP1, CTC1, CTDP1, CTNNB1, CTNS, CTSA, CTSD, CUL3, CUL4B, CYB5R3, CYFIP2, CYP27A1, CYP2U1, CYP7B1, D2HGDH, DAG1, DARS1, DARS2, DBH, DBT, DCAF17, DCHS1, DCTN1, DCX, DDC, DDHD1, DDHD2, DDOST, DDX3X, DEAF1, DEGS1, DENND5A, DEPDC5, DES, DGKZ, DGUOK, DHCR24, DHCR7, DHDDS, DHFR, DHTKD1, DHX37, DIAPH1, DISP1, DLAT, DLD, DLL1, DLL4, DMD, DMXL2, DNA2, DNAJB2, DNAJB6, DNAJC12, DNAJC5, DNAJC6, DNM1, DNM1L, DNM2, DNMT1, DNMT3A, DOCK6, DOCK7, DOK7, DOLK, DONSON, DPAGT1, DPF2, DPM1, DPM2, DPM3, DPYS, DRD2, DRP2, DST, DSTYK, DYNC1H1, DYRK1A, DYSF, EARS2, ECHS1, EDNRB, EEF1A2, EEF2, EFTUD2, EGR2, EHMT1, EIF2AK1, EIF2AK2, EIF2B1, EIF2B2, EIF2B3, EIF2B4, EIF2B5, ELOVL1, ELOVL4, ELOVL5, ELP1, EMC1, EMD, EML1, ENO3, ENTPD1, EOGT, EP300, EPG5, EPHA4, EPM2A, EPRS1, ERBB4, ERCC1, ERCC2, ERCC3, ERCC6, ERCC8, ERLIN1, ERLIN2, ERMARD, ETFA, ETFB, ETFDH, ETHE1, EXOSC2, EXOSC3, EXOSC8, EXOSC9, EZH2, FA2H, FAR1, FARS2, FARSB, FASN, FASTKD2, FAT2, FAT4, FBLN5, FBXL4, FBXO11, FBXO38, FBXO7, FCSK, FDX2, FGD1, FGD4, FGF12, FGF14, FGFR1, FGFRL1, FH, FHL1, FIG4, FKBP14, FKRP, FKTN, FLAD1, FLNA, FLNC, FLVCR2, FOLR1, FOXA2, FOXC1, FOXG1, FOXH1, FOXP1, FOXRED1, FRRS1L, FTL, FUCA1, FUS, GAA, GABBR2, GABRA1, GABRA2, GABRB1, GABRB2, GABRB3, GABRD, GABRG2, GAD1, GALC, GALT, GAMT, GAN, GARS1, GAS1, GATAD2B, GATM, GBA1, GBA2, GBE1, GCDH, GCH1, GDAP1, GFAP, GFER, GFM1, GFM2, GFPT1, GJA1, GJB1, GJC2, GLA, GLB1, GLDC, GLI2, GLRA1, GLRB, GLRX5, GLUL, GLYCTK, GM2A, GMNN, GMPPB, GNAL, GNAO1, GNAS, GNB1, GNB4, GNE, GNS, GOSR2, GOT2, GPAA1, GPC3, GPHN, GPR88, GPSM2, GRIA3, GRID2, GRIN1, GRIN2A, GRIN2B, GRIN2D, GRM1, GRM7, GRN, GSN, GTF2H5, GTPBP2, GTPBP3, GUCY1A1, GUF1, GYG1, GYS1, HACD1, HACE1, HADH, HADHA, HADHB, HARS1, HCN1, HDAC8, HEPACAM, HERC1, HESX1, HEXA, HEXB, HGSNAT, HIBCH, HIKESHI, HINT1, HIVEP2, HK1, HLCS, HMBS, HMGCL, HNRNPA2B1, HNRNPDL, HNRNPK, HNRNPU, HPCA, HPRT1, HRAS, HSD17B10, HSD17B4, HSPB1, HSPB3, HSPB8, HSPD1, HTRA1, HUWE1, HYCC1, IARS1, IARS2, IBA57, IDH2, IDH3A, IDS, IDUA, IER3IP1, IFIH1, IGF1R, IGHMBP2, IL1RAPL1, INF2, INPP5E, IQSEC2, IREB2, ISCA1, ISCA2, ISCU, ITGA7, ITM2B, ITPA, ITPR1, IVD, JAM3, JMJD1C, KANK1, KANSL1, KARS1, KAT6A, KAT6B, KATNB1, KATNIP, KBTBD13, KCNA1, KCNA2, KCNB1, KCNC1, KCNC3, KCND2, KCNH1, KCNH2, KCNH5, KCNJ10, KCNJ2, KCNJ6, KCNK18, KCNK4, KCNMA1, KCNQ2, KCNQ3, KCNQ5, KCNT1, KCTD17, KCTD7, KDM1A, KDM5C, KDM6A, KIAA0586, KIAA0753, KIDINS220, KIF11, KIF1A, KIF1C, KIF2A, KIF5A, KIF7, KIFBP, KLC2, KLHL40, KLHL41, KLHL7, KLHL9, KMT2A, KMT2B, KMT2C, KMT2D, KMT2E, KPNA7, KRAS, KRIT1, L1CAM, L2HGDH, LAGE3, LAMA1, LAMA2, LAMB1, LAMB2, LAMC3, LAMP2, LARGE1, LARS2, LAS1L, LDB3, LDHA, LETM1, LGI1, LIAS, LIMS2, LIPT1, LIPT2, LITAF, LMBRD1, LMNA, LMNB2, LMOD3, LONP1, LPIN1, LRP2, LRP4, LRPPRC, LRRK2, LRSAM1, LYRM7, LZTR1, MACF1, MAG, MAGEL2, MAN1B1, MAN2B1, MANBA, MAOA, MAP2K1, MAP2K2, MAP3K20, MAPT, MARS1, MARS2, MAST1, MAT1A, MATR3, MBD5, MCCC1, MCCC2, MCEE, MCM3AP, MCOLN1, MDH2, MECP2, MECR, MED12, MED13L, MED17, MED20, MED25, MEF2C, MEGF10, MFN2, MFSD2A, MFSD8, MGME1, MGP, MICAL1, MICU1, MID1, MKS1, MLC1, MLYCD, MMAA, MMAB, MMACHC, MMADHC, MME, MMUT, MOCS1, MOCS2, MOCS3, MOGS, MORC2, MPC1, MPLKIP, MPV17, MPZ, MRE11, MRPL12, MRPL44, MRPS16, MRPS22, MRPS34, MSTO1, MTFMT, MTHFR, MTHFS, MTM1, MTMR14, MTMR2, MTO1, MTOR, MTPAP, MTR, MTRFR, MTRR, MTTP, MUSK, MYH2, MYH3, MYH7, MYL2, MYO18B, MYOT, MYPN, NAA10, NAA15, NAA35, NACC1, NADK2, NAGA, NAGLU, NAGS, NALCN, NARS2, NAXD, NAXE, NBAS, NDE1, NDRG1, NDUFA1, NDUFA10, NDUFA11, NDUFA12, NDUFA13, NDUFA2, NDUFA6, NDUFA9, NDUFAF1, NDUFAF2, NDUFAF3, NDUFAF4, NDUFAF5, NDUFAF6, NDUFB10, NDUFB11, NDUFB3, NDUFB8, NDUFB9, NDUFS1, NDUFS2, NDUFS3, NDUFS4, NDUFS6, NDUFS7, NDUFS8, NDUFV1, NDUFV2, NEB, NECAP1, NEDD4L, NEFH, NEK1, NEXMIF, NF1, NFE2L2, NFIA, NFIX, NFU1, NGF, NGLY1, NHLRC1, NHS, NIPA1, NIPBL, NKX2-1, NKX6-2, NODAL, NONO, NOTCH1, NOTCH3, NPC1, NPC2, NPHP1, NPRL3, NR2F1, NRAS, NRXN1, NSD1, NSD2, NSUN2, NSUN3, NT5C2, NTRK1, NTRK2, NUBPL, NUP62, NUS1, OAT, OCLN, OCRL, OPA1, OPA3, OPHN1, OPTN, OSGEP, OTC, OTX2, PACS1, PACS2, PAFAH1B1, PAH, PAK3, PALM, PANK2, PARK7, PARS2, PAX1, PAX6, PC, PCBD1, PCCA, PCCB, PCDH12, PCDH19, PCLO, PDCD10, PDE10A, PDE2A, PDE8B, PDGFRB, PDHA1, PDHB, PDHX, PDK3, PDP1, PDSS1, PDSS2, PDYN, PET100, PEX1, PEX10, PEX11B, PEX12, PEX13, PEX14, PEX16, PEX19, PEX2, PEX26, PEX3, PEX5, PEX6, PEX7, PFKM, PFN1, PGAM2, PGAP1, PGAP3, PGK1, PGM1, PHF21A, PHF6, PHGDH, PHIP, PHKA1, PHKB, PHYH, PIGA, PIGB, PIGG, PIGL, PIGM, PIGN, PIGO, PIGP, PIGQ, PIGT, PIGU, PIGV, PIK3AP1, PIK3C2A, PIK3R2, PINK1, PLA2G6, PLAA, PLCB1, PLD3, PLEC, PLEKHG2, PLEKHG5, PLP1, PLPBP, PLXNA2, PMM2, PMP2, PMP22, PNKD, PNKP, PNP, PNPLA2, PNPLA6, PNPLA8, PNPO, PNPT1, PODXL, POGLUT1, POLG, POLG2, POLR1A, POLR1C, POLR3A, POLR3B, POMGNT1, POMGNT2, POMK, POMT1, POMT2, PPM1D, PPP1CB, PPP1R12A, PPP1R15B, PPP2CA, PPP2R1A, PPP2R5D, PPP3CA, PPT1, PQBP1, PRDM12, PRDM8, PREPL, PRF1, PRICKLE1, PRICKLE2, PRIMA1, PRKDC, PRKN, PRKRA, PRNP, PRODH, PROP1, PRPS1, PRRT2, PRUNE1, PRX, PSAP, PSAT1, PSEN1, PSEN2, PSPH, PTCH1, PTEN, PTPN11, PTPN23, PTS, PURA, PUS1, PUS3, PYCR2, PYGM, PYROXD1, QARS1, QDPR, QRSL1, RAB11A, RAB11B, RAB18, RAB39B, RAB3GAP1, RAB3GAP2, RAB7A, RAD21, RAF1, RAI1, RALA, RANBP2, RAPSN, RARS1, RARS2, RBCK1, RBFOX1, RBFOX3, RBM10, RBPJ, REEP1, REEP2, RELN, REPS1, RERE, RETREG1, RFT1, RHOBTB2, RIN2, RIT1, RMND1, RNASEH1, RNASEH2A, RNASEH2B, RNASEH2C, RNASET2, RNF13, RNF213, ROGDI, RORB, RPGRIP1L, RPIA, RPS6KA3, RPS6KC1, RRM2B, RTN2, RTTN, RUSC2, RXYLT1, RYR1, SACS, SAMD9L, SAMHD1, SATB2, SBF1, SBF2, SCARB2, SCN10A, SCN11A, SCN1A, SCN1B, SCN2A, SCN3A, SCN4A, SCN5A, SCN8A, SCN9A, SCO1, SCP2, SDHA, SDHAF1, SDHB, SDHD, SELENON, SEPSECS, SERAC1, SERPINI1, SETBP1, SETD5, SETX, SGCA, SGCB, SGCD, SGCE, SGCG, SGPL1, SGSH, SH3TC2, SHH, SHOC2, SHPK, SIGMAR1, SIK1, SIL1, SIN3A, SIX3, SLC12A2, SLC12A5, SLC12A6, SLC13A3, SLC13A5, SLC16A1, SLC16A2, SLC17A5, SLC18A2, SLC18A3, SLC19A3, SLC1A2, SLC1A3, SLC1A4, SLC22A5, SLC25A1, SLC25A12, SLC25A15, SLC25A19, SLC25A20, SLC25A21, SLC25A22, SLC25A3, SLC25A32, SLC25A4, SLC25A42, SLC25A46, SLC2A1, SLC30A10, SLC33A1, SLC35A2, SLC39A14, SLC39A8, SLC46A1, SLC52A1, SLC52A2, SLC52A3, SLC5A7, SLC6A1, SLC6A19, SLC6A3, SLC6A5, SLC6A8, SLC6A9, SLC9A1, SLC9A6, SMARCA2, SMARCA4, SMARCB1, SMARCE1, SMC1A, SMC3, SMCHD1, SMN1, SMN2, SMPX, SNAP25, SNAP29, SNCA, SNIP1, SNRPB, SNX14, SNX27, SOD1, SON, SORL1, SOS1, SOS2, SOX10, SOX11, SOX2, SOX3, SPART, SPAST, SPEG, SPG11, SPG21, SPG7, SPR, SPTAN1, SPTBN2, SPTLC1, SPTLC2, SQSTM1, SRD5A3, SSR4, ST3GAL3, ST3GAL5, STAC3, STAG1, STAG2, STAMBP, STAT1, STAT2, STIL, STIM1, STN1, STRADA, STUB1, STX11, STX1B, STXBP1, STXBP2, SUCLA2, SUCLG1, SUMF1, SUN1, SUN2, SUOX, SURF1, SYN1, SYNE1, SYNE2, SYNGAP1, SYNJ1, SYT2, SZT2, TACO1, TAF1, TAF2, TAFAZZIN, TANGO2, TARDBP, TARS2, TAX1BP3, TBC1D20, TBC1D24, TBCD, TBCK, TBK1, TBL1XR1, TBX1, TCAP, TCF20, TCF4, TCTN2, TECPR2, TELO2, TFG, TGIF1, TGM6, TH, THAP1, TIA1, TIMM50, TIMMDC1, TK2, TM4SF20, TMEM106B, TMEM126B, TMEM165, TMEM216, TMEM230, TMEM240, TMEM43, TMEM67, TMEM70, TMTC3, TNNT1, TNNT3, TNPO3, TOE1, TOP3A, TOR1A, TOR1AIP1, TP53RK, TPI1, TPK1, TPM2, TPM3, TPP1, TRAPPC11, TRAPPC9, TREM2, TREX1, TRIM2, TRIM32, TRIM8, TRMT10A, TRMT5, TRPC3, TRPV4, TRRAP, TSC1, TSC2, TSEN2, TSEN34, TSEN54, TSFM, TTBK2, TTC19, TTN, TTPA, TTR, TUBA1A, TUBA8, TUBB2A, TUBB2B, TUBB3, TUBB4A, TUBG1, TUBGCP6, TUFM, TWNK, TXN2, TYMP, UBA1, UBA5, UBE2A, UBE3A, UBE3B, UBQLN2, UCHL1, UFM1, UNC13D, UNC80, UPB1, USP7, USP8, USP9X, VAC14, VAMP1, VAPB, VARS2, VCP, VLDLR, VMA21, VPS11, VPS13A, VPS13B, VPS13C, VPS13D, VPS33A, VPS35, VPS37A, VRK1, WARS2, WASHC5, WDR45, WDR62, WDR73, WNK1, WWOX, XPR1, YARS1, YARS2, YME1L1, YWHAE, YWHAG, ZBTB18, ZBTB20, ZC4H2, ZDHHC9, ZEB2, ZFR, ZFYVE26, ZFYVE27, ZIC1, ZIC2, ZIC4, ZMIZ1, ZMYND11, ZNF335, ZSWIM6

Column: 13073_2024_1392_MOESM1_ESM.xlsx-Table_S1-Unnamed_4; 13073_2024_1392_MOESM1_ESM.xlsx-Table_S1-Unnamed_5
Genes (78): ACTA2, ACTC1, ACVRL1, APC, APOB, ATP7B, BAG3, BMPR1A, BRCA1, BRCA2, BTD, CACNA1S, CASQ2, COL3A1, DES, DSC2, DSG2, DSP, ENG, FBN1, FLNC, GAA, GLA, HFE, HNF1A, KCNH2, KCNQ1, LDLR, LMNA, MAX, MEN1, MLH1, MSH2, MSH6, MUTYH, MYBPC3, MYH11, MYH7, MYL2, MYL3, NF2, OTC, PALB2, PCSK9, PKP2, PMS2, PRKAG2, PTEN, RB1, RBM20, RET, RPE65, RYR1, RYR2, SCN5A, SDHAF2, SDHB, SDHC, SDHD, SMAD3, SMAD4, STK11, TGFBR1, TGFBR2, TMEM127, TMEM43, TNNC1, TNNI3, TNNT2, TP53, TPM1, TRDN, TSC1, TSC2, TTN, TTR, VHL, WT1

Column: 13073_2024_1392_MOESM1_ESM.xlsx-Table_S1-Unnamed_6; 13073_2024_1392_MOESM1_ESM.xlsx-Table_S1-Unnamed_7
Genes (207): ABRAXAS1, ACAN, ACD, ADA, AIP, AKT1, ALK, ANKRD26, AP2S1, APC, ATM, ATR, AXIN2, BAP1, BARD1, BLM, BMPR1A, BRCA1, BRCA2, BRIP1, BUB1B, CARD11, CARMIL2, CASP10, CASP8, CASR, CBL, CD27, CDC73, CDH1, CDK4, CDKN1B, CDKN1C, CDKN2A, CEBPA, CEP57, CFTR, CHEK2, CPA1, CTLA4, CTNNA1, CTPS1, CTR9, CTRC, DDX41, DICER1, DIS3L2, DOCK8, EGFR, EGLN1, ELANE, ENG, EPCAM, ERCC4, ERCC6L2, ETV6, EXT1, EXT2, EZH2, FADD, FANCA, FANCB, FANCC, FANCD2, FANCE, FANCF, FANCG, FANCI, FANCL, FANCM, FAS, FASLG, FCHO1, FH, FLCN, G6PC3, GALNT12, GATA1, GATA2, GEN1, GFI1, GNA11, GPC3, GREM1, HAX1, HOXB13, HRAS, IKZF1, IL10RA, IL2RA, IL2RB, ITK, JAK1, KDM1A, KIF1B, KIT, KLHDC8B, KRAS, LZTR1, MAD2L2, MAGT1, MAX, MBD4, MC1R, MCM4, MECOM, MEN1, MET, MITF, MLH1, MLH3, MRE11, MSH2, MSH3, MSH6, MUTYH, NBN, NF1, NF2, NPAT, NTHL1, PALB2, PALLD, PAX5, PDGFRA, PHOX2B, PIK3CA, PIK3CD, PIK3R1, PMS2, POLD1, POLE, POT1, PRF1, PRKAR1A, PRKCD, PRSS1, PTCH1, PTCH2, PTEN, PTPN11, RAC2, RAD50, RAD51, RAD51C, RAD51D, RASGRP1, RB1, RECQL, RECQL4, RELA, REST, RET, RFWD3, RHOH, RINT1, RNF43, RPL11, RPL15, RPL26, RPL35A, RPL5, RPS10, RPS19, RPS20, RPS24, RPS26, RPS7, RTEL1, RUNX1, SAMD9, SAMD9L, SDHA, SDHAF2, SDHB, SDHC, SDHD, SH2D1A, SLX4, SMAD4, SMARCA4, SMARCB1, SMARCE1, SPINK1, SRP72, STAT3, STK11, STK4, STXBP2, SUFU, TERF2IP, TERT, TET2, TMEM127, TNFRSF13B, TNFRSF9, TP53, TPP2, TSC1, TSC2, UBE2T, VHL, WAS, WRN, WT1, XIAP, XRCC2

Column: 13073_2024_1392_MOESM1_ESM.xlsx-Table_S1-Unnamed_8
Genes (306): A2ML1, ABCA1, ABCC9, ABCG5, ABCG8, ACADVL, ACTA2, ACTB, ACTC1, ACTG1, ACTN2, ACVR2B, ACVRL1, ADAMTS10, ADAMTS2, AGL, AKAP9, ALMS1, ALPK3, ANGPTL3, ANK2, ANKRD1, APOA1, APOA4, APOA5, APOB, APOC2, APOC3, AQP1, ARIH1, ATP13A3, ATP7A, B3GALT6, B4GALT7, BAG3, BCOR, BGN, BMPR1B, BMPR2, BRAF, CACNA1C, CACNA1D, CACNA2D1, CACNB2, CALM1, CALM2, CALM3, CALR3, CASQ2, CASZ1, CAV1, CAV3, CBL, CBS, CDH2, CETP, CHD7, CHRM2, CHST14, COL12A1, COL1A1, COL1A2, COL3A1, COL5A1, COL5A2, CPT2, CREB3L3, CRELD1, CRTAP, CRYAB, CSRP3, CTF1, CTNNA3, CYP27A1, CYP7A1, DEPDC5, DES, DMD, DNAJC19, DOLK, DSC2, DSG2, DSP, DTNA, EFEMP2, EIF2AK4, ELAC2, ELN, EMD, ENG, EPHB4, EYA4, FBN1, FBN2, FHL1, FHL2, FKBP14, FKRP, FKTN, FLNA, FLNC, FOXE3, FOXH1, FTH1, GAA, GALNT2, GATA4, GATA5, GATA6, GATAD1, GCKR, GDF1, GDF2, GJA1, GJA5, GLA, GPC3, GPD1, GPD1L, GPIHBP1, HAMP, HAND1, HAND2, HCN4, HFE, HJV, HRAS, ILK, JAG1, JPH2, JUP, KAT6B, KCNA1, KCNA5, KCND3, KCNE1, KCNE2, KCNE3, KCNE5, KCNH2, KCNJ2, KCNJ5, KCNJ8, KCNK3, KCNQ1, KCNQ2, KCNQ3, KCNT1, KDM6A, KIF20A, KLF10, KMT2D, KRAS, LAMA4, LAMP2, LCAT, LDB3, LDLR, LDLRAP1, LEFTY2, LIPA, LIPC, LIPG, LIPI, LMF1, LMNA, LOX, LPL, LRP6, LRRC10, LTBP3, LZTR1, MAP2K1, MAP2K2, MAP3K8, MAT2A, MED12, MED13L, MEIS2, MESP1, MFAP5, MRAS, MTO1, MTTP, MYBPC3, MYH11, MYH6, MYH7, MYL2, MYL3, MYL4, MYLIP, MYLK, MYLK2, MYLK3, MYOM1, MYOZ2, MYPN, NEBL, NEXN, NF1, NFATC1, NKX2-5, NKX2-6, NODAL, NOTCH1, NPPA, NR2F2, NRAS, NSD1, NSUN2, P3H1, PCCA, PCCB, PCDH19, PCSK9, PDLIM3, PKP2, PLD1, PLEKHM2, PLN, PLOD1, PLOD3, PLTP, PNPLA2, PPA2, PPCS, PPP1CB, PRDM16, PRKAG2, PRKG1, PRRT2, PTPN11, RAF1, RANGRF, RASA1, RASA2, RBFOX2, RBM20, RIT1, ROBO1, RRAS, RRAS2, RYR2, SAR1B, SCARB1, SCN10A, SCN1A, SCN1B, SCN2B, SCN3B, SCN4B, SCN5A, SCN8A, SCN9A, SDHA, SGCD, SHOC2, SKI, SLC22A5, SLC2A1, SLC2A10, SLC39A13, SLC40A1, SLMAP, SMAD2, SMAD3, SMAD4, SMAD6, SMAD9, SNTA1, SOS1, SOS2, SOX17, SPRED1, TAB2, TAFAZZIN, TBX1, TBX20, TBX4, TBX5, TCAP, TFAP2B, TFR2, TGFB2, TGFB3, TGFBR1, TGFBR2, TMEM43, TMEM70, TMPO, TNNC1, TNNI3, TNNI3K, TNNT2, TPM1, TRDN, TRPM4, TTN, TTR, TXNRD2, VCL, YWHAZ, ZFPM2, ZHX3, ZIC3

Column: 13073_2024_1392_MOESM1_ESM.xlsx-Table_S1-Unnamed_9
Genes (303): A2ML1, ABCA1, ABCC9, ABCG5, ABCG8, ACADVL, ACTA2, ACTB, ACTC1, ACTG1, ACTN2, ACVR2B, ACVRL1, ADAMTS10, ADAMTS2, AGL, AKAP9, ALMS1, ALPK3, ANGPTL3, ANK2, ANKRD1, APOA1, APOA4, APOA5, APOB, APOC2, APOC3, AQP1, ARIH1, ATP13A3, ATP7A, B3GALT6, B4GALT7, BAG3, BCOR, BGN, BMPR1B, BMPR2, BRAF, CACNA1C, CACNA1D, CACNA2D1, CACNB2, CALM1, CALM2, CALM3, CALR3, CASQ2, CASZ1, CAV1, CAV3, CBL, CBS, CDH2, CETP, CHD7, CHRM2, CHST14, COL12A1, COL1A1, COL1A2, COL3A1, COL5A1, COL5A2, CPT2, CREB3L3, CRELD1, CRTAP, CRYAB, CSRP3, CTF1, CTNNA3, CYP27A1, CYP7A1, DEPDC5, DES, DMD, DNAJC19, DOLK, DSC2, DSG2, DSP, DTNA, EFEMP2, EIF2AK4, ELAC2, ELN, EMD, ENG, EPHB4, EYA4, FBN1, FBN2, FHL1, FHL2, FKBP14, FKRP, FKTN, FLNA, FLNC, FOXE3, FOXH1, FTH1, GAA, GALNT2, GATA4, GATA5, GATA6, GATAD1, GCKR, GDF1, GJA1, GLA, GPC3, GPD1, GPD1L, HAMP, HAND1, HAND2, HCN4, HFE, HJV, HRAS, ILK, JAG1, JPH2, JUP, KAT6B, KCNA1, KCNA5, KCND3, KCNE1, KCNE2, KCNE3, KCNE5, KCNH2, KCNJ2, KCNJ5, KCNJ8, KCNK3, KCNQ1, KCNQ2, KCNQ3, KCNT1, KDM6A, KIF20A, KLF10, KMT2D, KRAS, LAMA4, LAMP2, LCAT, LDB3, LDLR, LDLRAP1, LEFTY2, LIPA, LIPC, LIPG, LIPI, LMF1, LMNA, LOX, LPL, LRP6, LRRC10, LTBP3, LZTR1, MAP2K1, MAP2K2, MAP3K8, MAT2A, MED12, MED13L, MEIS2, MESP1, MFAP5, MRAS, MTO1, MTTP, MYBPC3, MYH11, MYH6, MYH7, MYL2, MYL3, MYL4, MYLIP, MYLK, MYLK2, MYLK3, MYOM1, MYOZ2, MYPN, NEBL, NEXN, NF1, NFATC1, NKX2-5, NKX2-6, NODAL, NOTCH1, NPPA, NR2F2, NRAS, NSD1, NSUN2, P3H1, PCCA, PCCB, PCDH19, PCSK9, PDLIM3, PKP2, PLD1, PLEKHM2, PLN, PLOD1, PLOD3, PLTP, PNPLA2, PPA2, PPCS, PPP1CB, PRDM16, PRKAG2, PRKG1, PRRT2, PTPN11, RAF1, RANGRF, RASA1, RASA2, RBFOX2, RBM20, RIT1, ROBO1, RRAS, RRAS2, RYR2, SAR1B, SCARB1, SCN10A, SCN1A, SCN1B, SCN2B, SCN3B, SCN4B, SCN5A, SCN8A, SCN9A, SDHA, SGCD, SHOC2, SKI, SLC22A5, SLC2A1, SLC2A10, SLC39A13, SLC40A1, SLMAP, SMAD2, SMAD3, SMAD4, SMAD6, SMAD9, SNTA1, SOS1, SOS2, SOX17, SPRED1, TAB2, TAFAZZIN, TBX1, TBX20, TBX4, TBX5, TCAP, TFAP2B, TFR2, TGFB2, TGFB3, TGFBR1, TGFBR2, TMEM43, TMEM70, TMPO, TNNC1, TNNI3, TNNI3K, TNNT2, TPM1, TRDN, TRPM4, TTN, TTR, TXNRD2, VCL, YWHAZ, ZFPM2, ZHX3, ZIC3
